Paper: PMC3264507
Source: Rummagene, which extracts columns of genes from supplementary tables. Genes are given as human symbols even where the study used another organism, and not in the table's order.

Column: 1746-1596-6-126.nxml--Gene_symbol
Caption: used in the distinction of malignant from benign thyroid lesions. These biomarkers, such as CK**1**  Molecular markers used in the distinction of malignant from benign thyroid lesionsTTF-1GAL3CALCACD34CK19TgMKI67P53
Genes (6): TP53, CALCA, CD34, MKI67, LGALS3, KRT19
